Paper: PMC7189512
Gene lists read by software from the paper's tables and supplementary files (Rummagene). Names were converted to human gene symbols, whatever the organism studied; row order is not kept.

Column: 1984-3143-ar-16-4-902.nxml--Unnamed_2
Caption: twenty binding proteins, four with catalytic activity and seven related to cellular regulation ( **Table 1**)  Identification of Saanen’s sperm proteins after two-dimensional gel separation and the identification of the peptide sequences by ESI-QUAD-TOF mass spectrometryHSPD1-TUBA3DTBBTUBB4BDLDODF2ACTL9ACTG1ACTRT2CAPZBACRBPIZUMO4CDH1SPACA3SPACA5
Genes (14): TUBB4B ODF2 ACTL9 SPACA5 ACTG1 ACRBP TUBA3D CAPZB ACTRT2 SPACA3 HSPD1 CDH1 IZUMO4 DLD
